Paper: PMC10025170
Source: Rummagene, which extracts columns of genes from supplementary tables. Genes are given as human symbols even where the study used another organism, and not in the table's order.

Column: v319.xml-Table_1-Septin
Genes (9): SEPTIN6 SEPTIN12 SEPTIN3 SEPTIN5 SEPTIN9 SEPTIN1 SEPTIN8 SEPTIN7 SEPTIN4
